Paper: PMC3446519
Gene lists read by software from the paper's tables and supplementary files (Rummagene). Names were converted to human gene symbols, whatever the organism studied; row order is not kept.

Column: ar3869.nxml--Primer_name
Caption: of gene profile between before and after aggregation exceeded those among donor variances (Figure **2**)  The top 10 upregulated genes in aggregates of MSCsBMP2MMP1PCSK1GJB2SPP1TFPI2MMP3ITGA2STC1CXCR4
Genes (7): BMP2 COL2A1 SOX5 SOX6 SOX9 STC1 TNFAIP6

Column: ar3869.nxml--Symbol; ar3869.pdf-8-Symbol
Genes (10): BMP2 CXCR4 GJB2 ITGA2 MMP1 MMP3 PCSK1 SPP1 STC1 TFPI2
